Paper: PMC9803358
Gene lists read by software from the paper's tables and supplementary files (Rummagene). Names were converted to human gene symbols, whatever the organism studied; row order is not kept.

Column: elife-76911-fig1-data4.csv--X
Caption: selection, suggesting that positive selection was not specific to hairless species although perhaps stronger (**Figure 1—source data 4**)  Positive selection results.Results from branch-site models to test for positive selection on KRTs, KRTAPs, and genes under accelerated evolution in hairless species
Genes (194): ACADM ANXA11 AP1M1 ATP2A1 CAMK2A CDH23 CLTRN CNOT7 COL17A1 DSP EDAR ESRRG FAM78B FBXL20 FGF11 FOXN1 GID8 HMGCL HOXA13 HR IGSF22 ING4 JAZF1 KCNJ11 KRT1 KRT10 KRT12 KRT13 KRT14 KRT15 KRT16 KRT17 KRT18 KRT2 KRT20 KRT222 KRT23 KRT24 KRT25 KRT26 KRT27 KRT28 KRT3 KRT31 KRT32 KRT33A KRT33B KRT34 KRT35 KRT36 KRT37 KRT38 KRT39 KRT4 KRT40 KRT5 KRT6A KRT6B KRT6C KRT7 KRT71 KRT72 KRT73 KRT74 KRT75 KRT76 KRT77 KRT78 KRT79 KRT8 KRT80 KRT81 KRT82 KRT83 KRT84 KRT85 KRT86 KRT9 KRTAP1-1 KRTAP1-3 KRTAP1-4 KRTAP1-5 KRTAP10-1 KRTAP10-10 KRTAP10-11 KRTAP10-12 KRTAP10-2 KRTAP10-3 KRTAP10-4 KRTAP10-5 KRTAP10-6 KRTAP10-7 KRTAP10-8 KRTAP10-9 KRTAP11-1 KRTAP12-1 KRTAP12-2 KRTAP12-3 KRTAP12-4 KRTAP13-1 KRTAP13-2 KRTAP13-3 KRTAP13-4 KRTAP15-1 KRTAP16-1 KRTAP17-1 KRTAP19-1 KRTAP19-2 KRTAP19-3 KRTAP19-4 KRTAP19-5 KRTAP19-6 KRTAP19-7 KRTAP19-8 KRTAP2-1 KRTAP2-2 KRTAP2-3 KRTAP2-4 KRTAP20-1 KRTAP20-2 KRTAP20-3 KRTAP21-1 KRTAP21-2 KRTAP21-3 KRTAP22-1 KRTAP22-2 KRTAP23-1 KRTAP24-1 KRTAP25-1 KRTAP26-1 KRTAP27-1 KRTAP29-1 KRTAP3-1 KRTAP3-2 KRTAP3-3 KRTAP4-1 KRTAP4-11 KRTAP4-12 KRTAP4-2 KRTAP4-3 KRTAP4-4 KRTAP4-5 KRTAP4-6 KRTAP4-7 KRTAP4-8 KRTAP4-9 KRTAP5-1 KRTAP5-2 KRTAP5-3 KRTAP5-4 KRTAP5-5 KRTAP5-6 KRTAP6-1 KRTAP6-2 KRTAP6-3 KRTAP7-1 KRTAP8-1 KRTAP9-1 KRTAP9-2 KRTAP9-3 KRTAP9-4 KRTAP9-6 KRTAP9-7 KRTAP9-8 KRTAP9-9 MOB1B MYBPC1 MYH1 MYH13 MYH4 MYO6 PFKL PFN1 PKP1 PKP3 PLS1 PORCN PTPRM RBM22 RBM8A SLC2A4 SPTSSA STUM TGM3 TMC1 TPP2 TRPV3 TSPAN5 TTN UBL3 VAMP2 WDR45B ZDHHC13 ZEB1
